Paper: PMC7267184
Source: Rummagene, which extracts columns of genes from supplementary tables. Genes are given as human symbols even where the study used another organism, and not in the table's order.

Column: fphys-11-00401.nxml--Gene
Caption: RT MasterMix with AccuRT Genomic DNA Removal kit in a total reaction volume of **2**  Sequences of human primers and PCR conditionsGRM1GRM2GRM3GRM4GRM5GRM6GRM7GRM8GAPDH
Genes (9): GAPDH GRM1 GRM2 GRM3 GRM4 GRM5 GRM6 GRM7 GRM8
